Paper: PMC4424118
Gene lists read by software from the paper's tables and supplementary files (Rummagene). Names were converted to human gene symbols, whatever the organism studied; row order is not kept.

Column: NIHMS675684-supplement-4.xlsx-Sheet2-Unnamed_5
Caption: coli, were excluded from the project, resulting in a total of 315synthetic TANGO-ized GPCRs (**Supplementary Table 2**)
Genes (135): ADORA1, ADORA2A, ADORA2B, ADORA3, ADRA1A, ADRA1B, ADRA1D, ADRA2A, ADRA2B, ADRA2C, ADRB1, ADRB2, ADRB3, AGTR1, AGTR2, AVPR1A, AVPR1B, AVPR2, C3AR1, CALCRL, CASR, CCKAR, CCKBR, CHRM1, CHRM2, CHRM3, CHRM4, CHRM5, CNR1, CNR2, CRHR1, CRHR2, CYSLTR1, CYSLTR2, DRD1, DRD2, DRD3, DRD4, DRD5, EDNRA, EDNRB, F2R, F2RL1, F2RL2, F2RL3, FSHR, GABBR1, GCGR, GHRHR, GHSR, GIPR, GLP1R, GLP2R, GNRHR, GRM1, GRM2, GRM4, GRM5, GRM6, GRM7, GRM8, HRH1, HRH2, HRH3, HRH4, HTR1A, HTR1B, HTR1D, HTR1E, HTR1F, HTR2A, HTR2B, HTR2C, HTR4, HTR6, HTR7, LGALS1, LHCGR, MC1R, MC2R, MC3R, MC4R, MC5R, MCHR1, MCHR2, MLNR, MTNR1A, MTNR1B, NMUR1, NMUR2, NPY1R, NPY2R, NPY4R, NPY5R, NTSR1, NTSR2, OPRD1, OPRK1, OPRL1, OPRM1, OXER1, OXTR, P2RY1, P2RY10, P2RY11, P2RY12, P2RY13, P2RY14, P2RY2, P2RY4, P2RY6, PTAFR, PTGDR, PTGER1, PTGER2, PTGER3, PTGER4, PTGFR, PTGIR, PTH1R, PTH2R, SCTR, SSTR1, SSTR2, SSTR3, SSTR4, SSTR5, TACR1, TACR2, TACR3, TBXA2R, TSHR, UTS2R, VIPR1, VIPR2

Column: NIHMS675684-supplement-5.xlsx-Sheet1-Unnamed_3
Caption: of known ligands, as detailed in Methods, and as seen in Supplementary Figure 3, **Supplementary Table 3**
Genes (133): ADORA1, ADORA2A, ADORA2B, ADRA1A, ADRA1B, ADRA1D, ADRA2A, ADRA2B, ADRA2C, ADRB1, ADRB2, ADRB3, AGTR1, AGTR2, AVPR1A, AVPR1B, AVPR2, C3AR1, C5AR2, CALCRL, CCKAR, CCKBR, CHRM1, CHRM2, CHRM3, CHRM4, CHRM5, CNR1, CNR2, CRHR1, CRHR2, CYSLTR1, CYSLTR2, DRD1, DRD2, DRD3, DRD4, DRD5, EDNRA, EDNRB, F2R, F2RL1, F2RL2, F2RL3, FSHR, GABBR1, GCGR, GHRHR, GHSR, GIPR, GLP1R, GLP2R, GNRHR, GRM1, GRM2, GRM4, GRM6, GRM7, GRM8, HRH1, HRH2, HRH3, HRH4, HTR1A, HTR1B, HTR1D, HTR1E, HTR1F, HTR2A, HTR2B, HTR2C, HTR4, HTR6, HTR7, LGALS1, LHCGR, MC1R, MC2R, MC3R, MC4R, MC5R, MCHR1, MCHR2, MLNR, MTNR1A, MTNR1B, NMUR1, NMUR2, NPY1R, NPY2R, NPY4R, NPY5R, NTSR1, NTSR2, OPRD1, OPRK1, OPRL1, OPRM1, OXER1, OXTR, P2RY1, P2RY10, P2RY11, P2RY12, P2RY13, P2RY14, P2RY2, P2RY4, P2RY6, PTAFR, PTGDR, PTGER1, PTGER2, PTGER3, PTGER4, PTGFR, PTGIR, PTH1R, PTH2R, SCTR, SSTR1, SSTR2, SSTR3, SSTR4, SSTR5, TACR1, TACR2, TACR3, TBXA2R, TSHR, UTS2R, VIPR1, VIPR2

Column: NIHMS675684-supplement-7.xlsx-validated-Supplementary_Table_5A_TANGO_assays_validated_with_concentration_response_curves
Caption: TANGO assays, and all of those that could not be validated, are summarized in **Supplementary Table 5**
Genes (113): ACKR3, ADCYAP1R1, ADORA1, ADRA1B, ADRA1D, ADRA2A, ADRA2B, ADRA2C, ADRB1, ADRB2, AGTR1, APLNR, AVPR1A, AVPR1B, AVPR2, BRS3, C3AR1, CCKAR, CCR4, CCR6, CHRM1, CHRM2, CHRM3, CHRM4, CHRM5, CMKLR1, CNR1, CNR2, CX3CR1, CXCR1, CXCR2, CXCR4, CXCR6, CYSLTR1, DRD1, DRD2, DRD3, DRD4, DRD5, EDNRA, FPR1, FPR2, GCGR, GHSR, GLP1R, GNRHR, GPR35, HRH1, HRH2, HRH3, HRH4, HTR1A, HTR1B, HTR1D, HTR1E, HTR1F, HTR2A, HTR2B, HTR2C, HTR4, HTR6, HTR7, LGALS1, LGALS3, MC1R, MC3R, MC4R, MC5R, MCHR1, MCHR2, MRGPRX2, MTNR1A, MTNR1B, NMBR, NMUR1, NMUR2, NPS, NPY1R, NPY2R, NTSR1, NTSR2, OPRD1, OPRK1, OPRL1, OXTR, P2RY1, P2RY12, P2RY13, P2RY14, P2RY2, P2RY4, P2RY6, PTGER1, PTGER2, PTGER3, PTGER4, PTGFR, PTGIR, PTH1R, RXFP3, RXFP4, S1PR1, SCTR, SSTR1, SSTR2, SSTR3, SSTR4, SSTR5, TACR1, TACR2, TACR3, VIPR1, VIPR2

Column: NIHMS675684-supplement-7.xlsx-could_not_be_validated-Supplementary_Table_5B_TANGO_assays_that_could_not_be_validated_with_concentration_response_curves
Caption: TANGO assays, and all of those that could not be validated, are summarized in **Supplementary Table 5**
Genes (88): ADORA1, ADORA2A, ADORA2B, ADORA3, ADRA1A, ADRA1B, ADRA1D, ADRA2A, ADRA2C, ADRB2, ADRB3, AGTR2, BRS3, CALCRL, CASR, CCR10, CCR2, CCR3, CCR4, CCR5, CCR7, CCR9, CNR2, CX3CR1, CXCR3, CXCR5, DRD1, DRD4, EDNRB, F2R, F2RL1, F2RL2, F2RL3, FPR3, FSHR, GHRH, GHSR, GIPR, GLP2R, GNRHR, GPR35, GPR75, HRH1, HRH2, HRH4, HTR7, LHCGR, LPAR3, LPAR4, LPAR5, LPAR6, LTB4R, MC1R, MC2R, MC5R, MCHR2, NPY2R, NPY4R, NPY5R, NTSR1, NTSR2, OPRK1, OPRM1, OXER1, OXTR, P2RY11, P2RY12, P2RY13, P2RY14, P2RY4, P2RY6, PTAFR, PTGDR, PTGDR2, PTGFR, PTGIR, PTH2R, RXFP1, RXFP2, S1PR4, S1PR5, SSTR3, TAAR1, TACR1, TACR2, TBXA2R, TRHR, TSHR
